Source: Rummagene, which extracts columns of genes from supplementary tables. Genes are given as human symbols even where the study used another organism, and not in the table's order.

Genes (8): DMBT1, RTEL1, ABCA3, TERT, TINF2, MUC5B, PARN, SFTPA2
Column: genes-14-00326.nxml--Genetic_Variant
Caption: **Table 2**  Genetic variants detected by NGS in patients with suspected FIPTERT#9RTEL1#8#13PARN#12TINF2SFTPA2ABCA3DMBT1MUC5B#6

Paper: PMC9957248
